Source: Rummagene, which extracts columns of genes from supplementary tables. Genes are given as human symbols even where the study used another organism, and not in the table's order.

Genes (409): NNAT, KCNJ11, PSD, ZNF540, LTBP4, GPC3, TSPYL5, BAHD1, CCIN, CTSD, EIF1AD, RITA1, P2RX5, SS18L1, ATP23, ASB7, STS, ZNF57, CLEC4G, BICDL1, RRP7A, RS1, SIM2, AKAP10, LDAF1, CCL3, BABAM1, LPL, MOB2, BMPER, STRN3, SLC25A32, FOXJ2, BRSK2, ARF3, UBE2Z, PRPF40B, P3H3, TMEM62, NEIL2, ZNF317, ASS1, PIP5K1C, RTN2, DNAJA1, ANKLE2, SGSM1, METTL1, ZMYND11, CCSER2, CDH7, FEN1, NUDT18, RUSC2, PTRH2, ADORA2A, PLEKHA1, CCDC120, DIRAS2, ASAH2B, TESMIN, NCAM2, COL2A1, MFSD12, TMEM121B, HTR5A, SORL1, PARP11, FAM156A, ZNF33A, DDN, MAP6, DUSP14, NF1, NACC1, TIMM22, CCDC91, DGCR2, CDH2, MAZ, NUDT10, HCN2, BEAN1, KIF23, USP12, IGHMBP2, FRY, KIF12, TRIM9, SUGT1, AQP3, CALCOCO1, ZNF706, MINAR1, COX10, DGKH, KCNT1, ESCO1, RBBP7, TMEM186, SPIRE2, EIF2S3B, COPG2, NARS2, IER2, ERICH5, B4GALT6, NETO2, RRAD, PKP3, RIT2, PLD3, ABCC1, WARS1, NUDT14, DEGS2, CDKN2D, TMEM245, VGF, HAP1, PHLPP2, P4HA3, FSCN2, FRMD3, PKNOX1, GNB1L, PPP2R2D, CTSA, TP53BP1, SYNDIG1L, SYP, DGKE, ARK2N, BMP2, UPF2, DRP2, DUSP5, NPAS1, GID8, DDX10, ANKRD42, WDR7, MEGF8, MAP3K14, THNSL1, TDRP, CDC123, TAMALIN, ATP2A2, KIRREL2, PDCD7, YJEFN3, INHBE, KCNIP2, DACH1, JKAMP, PCSK1N, UPK2, HEXIM1, SOCS7, SEC16A, WDR5, PAFAH1B3, HSP90AA1, AFG3L2, PRDM10, USP20, RPH3AL, SLC5A3, PPP1R37, LILRB5, TRIM69, CD82, CACNG3, PACS1, PHOSPHO1, LMAN1L, DOLK, METTL22, TSPOAP1, CACNA1H, STARD5, FADS6, ARID3C, NPIPA7, FAIM2, TMEM191C, ZNF628, IMPA1, FOXRED1, PCDH19, MYPOP, DGKI, ECSIT, AKAP5, ZNF668, RTL10, CES3, KCNQ3, HLCS, CACNB1, NUP50, YWHAB, FXYD2, JAG2, WNT16, CABP7, KISS1R, RHNO1, CHIC1, SLC38A1, SLC2A13, YPEL2, CCDC3, MAPRE2, FKBP4, GNA11, KBTBD3, UPK1A, PNMA8C, PRMT7, ADAMTS13, GUCY1A2, EFNB2, ADAMTSL2, OPA3, PEAK1, SLC35B4, PNMA6F, SLC6A4, GPR68, PXDNL, KCNH6, SART3, TRAP1, LHX2, XPOT, MIS18A, TEF, USP51, EPN3, ACE, TTLL12, C14orf132, MOAP1, UNC13A, FBXO34, FKRP, TMOD2, LETMD1, MYOM2, DHDH, GTPBP3, ANKRD27, HK1, LARP4B, YIPF2, LRP12, ZNF304, TMEM255A, RUSF1, NOMO3, SIAH3, COX11, RLIM, CDKN2A, TMEM74B, NPM3, FANCM, WFDC2, FNDC3A, FASN, ACSL4, RTN1, ABCA3, STX1B, DRG1, LOC102724594, UQCC1, CMTM4, PPFIA2, EIF2AK4, CYP24A1, RET, TMEM132A, VAMP2, SLC1A1, MAPK8IP2, RTN4RL2, TSC22D3, SPIDR, PRRG3, MTCL1, HS3ST2, CDKL5, SLC29A2, AP1G2, ZNF367, C17orf107, TOX3, GEMIN7, ZFP28, GGN, RUNDC1, ACHE, MPHOSPH8, ADAM32, API5, BBC3, KSR2, PNMA8A, FDX2, SUSD1, CNTNAP3, LSM12, RAB12, TM9SF3, PELI3, CRCP, PPP1R1A, DNAAF2, PRIM1, DKC1, SHC3, HSPA8, PPIP5K1, TUNAR, KCNJ12, TRHDE, GOT1, GARIN5A, CD276, PNPLA7, ATP6V0A1, PIANP, MICU1, SPATA7, PKNOX2, CCKBR, SIN3B, DDA1, CORO2A, SIRT4, MESP2, NOP9, FAM219B, SEC61A2, PDXP, CHD3, ASPG, KPNB1, VAMP1, RHEBL1, SENP3, FAM163B, LCTL, TRIM72, NAPEPLD, PROSER3, MRTFB, THYN1, DGKZ, PDGFRL, LSM8, TBKBP1, LIN7B, ZNF839, CRB3, KCNMA1, TRIM3, PRR19, ZNF219, RAB39B, ELP3, PARD6A, GRIN2D, SORCS3, RAI2, PLEKHD1, PISD, ZNF169, CES4A, TMEM179, BRI3BP, CATSPERZ, LIG4, HECTD4, TMEM223, PANK2, LZTS3, BBIP1, SPTY2D1, DCAF4, POLD3, FHIP1B, IGLON5, C8orf48, SYNGR1, MICU3, COPS2, SEL1L, SRP54, UBASH3B, RFC5, CASKIN1, ABHD8, EXOSC1, PNPO, CRHR1
Column: elife-70779-fig8-data2.xlsx-Raw_enrichment_results-Unnamed_40
Caption: of the adjusted p-value of each term. See also Figure 8—source data 1 and **Figure 8—source data 2**  Enrichment results of the genes in the consensus module (colored ‘turquoise’)

Genes (406): FXR2, PAK3, SEH1L, GID8, APP, ZNF69, PSPC1, ARHGDIA, CCDC88C, CAMSAP1, TMEM106C, KCNC1, CA7, YWHAH, PLPP6, DMWD, TGFBR3L, CLTCL1, TRIM3, TIMM8A, RAB40B, SKA3, CHUK, PIP5K1C, PNOC, PLXNA4, CACNG5, SLIT1, RNF215, HSPA14, POLRMT, RAB15, GABRQ, RPP25, CHRM4, CTSF, ARHGAP20, SEC61A2, ALKBH6, MZT1, MCM4, TAC3, VWCE, SPIN3, ADCY9, IGHMBP2, ZNF559-ZNF177, CMTM1, NYNRIN, HABP4, YPEL1, FRRS1L, SH3KBP1, C19orf73, GAREM1, CILP, ARVCF, RACGAP1, MDGA2, CCDC177, TCP10L, GRK3, SLC39A6, LPL, DPYSL4, DPY19L1, RBM20, NPAS4, NXPH3, RAB2B, MPPED1, SLC9A5, ARMC7, PTPN5, CDADC1, AACS, SLC2A6, GNS, BMS1, PROSER3, CRK, LENG9, GNB3, FXYD6, MMS19, PPHLN1, CAMK1D, AASDHPPT, PSMD7, FTO, GTPBP3, SCAI, N4BP1, WDR37, POLR2E, AKAP11, ZFPM2, ZNF575, DGCR2, NOS2, PGM2L1, NAT16, RNF43, UBQLN1, BRCC3, QPCTL, OPRK1, EPOP, BBC3, LRRC36, AQP7, SORD, ZNF658, CBX5, KIAA1549, WDR25, ATP6V1B2, PRKACA, MMD, DTX1, ATRX, USP31, LTBP4, ZDHHC15, TPSB2, LSM12, NKX6-3, PHOSPHO1, CRYM, TOM1, NKPD1, ESRP2, NUDT15, GABPB1, KIRREL3, ACOT4, TESK1, NEDD4L, TACR2, CAMKK1, NUMBL, SHANK3, GAL3ST3, ARMCX5, CSMD1, CABP1, CORO1C, ITFG2, PMPCB, AP1S1, CKS2, EEF2K, ZXDB, ATP23, GNG2, C14orf132, DBH, MGAT3, RNF41, GALT, DYRK1A, TJP3, MTDH, CCDC32, RAB35, DOK5, FZR1, HDAC5, KRABD5, AZIN1, SPRED3, LRFN3, ZDHHC5, LEO1, TRAF3, ATP2B3, ABHD8, TM2D3, ALOXE3, CALM3, WDR74, DESI1, PRDM12, TMX4, CLMP, CARMIL3, IRS2, CILP2, KCNC2, PRR19, ARMH3, HYLS1, WDR76, DDA1, ERCC6L2, PTMS, DGAT2, RASGEF1A, CEMIP, LRRC56, USP27X, TG, WDR45, ZNF749, NR4A3, KL, ACLY, NR4A1, FAM86B2, CPLX3, GPATCH1, SIRAL2, DDN, LTBP2, CAMTA2, FAM163B, PACSIN2, CRTAM, DDRGK1, EN2, BEX5, SNPH, FAM3C, KLK7, INO80C, ZNF610, SMIM17, MYH10, AP4S1, PTPA, ZWINT, TTI1, PRDM11, FAM24B, ZKSCAN2, BCAS3, NRIP1, DHX40, MCU, HEXIM2, SPRING1, PRR15L, BUB1B, MTCL1, ST8SIA5, SLC35A2, FBXL15, COL27A1, OLFM4, KCNH6, TUBA1B, VRK1, PRSS3, SENP8, GPR158, GDPGP1, RTL9, MRPL10, POP1, SHROOM2, IDH3A, DLG2, RMC1, COL5A1, PABIR2, HS3ST3B1, ZNF77, DTWD1, SUDS3, POLR3A, HOMER2, NUDT11, UBR7, SLC35F2, INSYN1, KRTAP5-9, PRRT2, RUSF1, PNPO, GNE, PPM1H, PRICKLE1, UBASH3B, PNMA8A, B4GALT6, CBLN2, U2AF1, CCKBR, ANAPC7, ZNF668, CCND2, CHRNA4, SPTLC1, NPIPA9, ZFAND1, PMM2, RTL1, NUDT14, RBM12, AAGAB, TSPYL2, SMPD3, MTHFD1, FAM90A1, TUBB4A, EXOC3L2, SORCS1, BORCS5, INCENP, CYTH2, CNIH2, HYOU1, USP22, RTN1, LHB, C1GALT1C1, TMEM248, MAPRE2, NPIPA7, TENM4, PRSS36, HSD17B12, REPS2, SSTR1, PDHA1, OCEL1, CSRNP2, ZNF541, RFC5, LRRC37B, TUBGCP4, DIP2C, CHRDL2, MLST8, PNMA8C, SCML2, DHRS11, LDAF1, LRRC37A, COASY, GALC, TP53RK, CRHR1, ADAMTS8, TIMM29, HLCS, KLHDC2, INIP, CARM1, ZDHHC2, CCNF, ERICH1, CDC123, CNOT4, GPR107, ZNF215, PIK3R2, CACNA1G, ARHGEF25, SLC7A1, CHAF1B, ZMYND19, SLC35F4, KPTN, TMTC1, ELAVL2, KAT7, SETBP1, ZNF839, KCNIP2, CHORDC1, SHOC2, CEP170B, INSM2, CRIP2, MAP1A, TTC8, IFFO1, EIF3L, SNCG, PHLDA2, ZNF845, AKAP1, PGAP3, ESRRA, TMEM145, NUDT4, NPAS1, ACOT8, RIMS2, TSPAN9, DIPK1B, ACAD8, SGCZ, PIWIL2, INSL3, RHEBL1, EPN1, NAPG, TCF25, TMEM186, RNF24, DUSP8, ANKRD7, LIAT1, PFKM
Column: elife-70779-fig8-data2.xlsx-Raw_enrichment_results-Unnamed_41
Caption: of the adjusted p-value of each term. See also Figure 8—source data 1 and **Figure 8—source data 2**  Enrichment results of the genes in the consensus module (colored ‘turquoise’)

Genes (406): STIM1, KICS2, GTPBP3, SP6, POLR1E, YIPF2, WDR5, USP5, FAM241B, BRMS1L, FMNL1, ZNF774, BABAM1, LDHC, HS3ST4, IRF2BPL, TUBA1B, PRICKLE1, HES7, CRYM, NLRP2, NLK, ZNF845, NRXN2, TANGO2, SHH, HSD11B2, CAMK1D, TTC39C, CYP46A1, EGLN2, NDFIP2, WNT11, GPR162, SIX4, TMOD1, NFE2L1, ENOX1, STX17, RBFOX2, ZC4H2, ZNF267, ATRX, TUB, TUSC3, FNDC3A, ASIC1, MATCAP2, CAPN12, ASPHD2, PAK5, NXPH3, PMM2, HS3ST2, CCDC47, ST3GAL1, SLC27A2, PNMA8B, CTSA, EXOC4, ARHGEF9, CERK, TMEM132D, CRTAM, VPS37A, TAFA2, APBB1, CA9, PYDC1, TRMT9B, MATK, ARMCX3, MAGED2, OPRK1, DMXL2, RAB3A, PPP1R1A, AHNAK2, WDR44, CCDC144A, PRR15L, GUCY1A2, ANK1, SEPTIN5, COL26A1, NAPA, M6PR, CYB561, UBE2D1, RNFT2, TBCD, UBE2R2, FRAT2, GPN3, MYPOP, SYT13, XRCC1, SYNE4, VAPA, PCP4, ZC3H7B, TRIM69, CORO7, CNTNAP1, SMIM10L2A, LRRC37A2, GNAL, PELI3, DCX, PBX4, DNAJA4, SLC39A14, C15orf61, TLNRD1, PIK3R2, ASB6, GAD2, ZFP3, RMI1, VN1R1, ARMH3, DCAF11, TDP1, VGF, BBIP1, ARK2N, RHOT1, CAMKK2, ATP6V0A1, CPT1C, ZFP90, INSM2, TOP6BL, JPT1, LMTK3, NPHS1, ATP6V1H, GRP, RHNO1, BAIAP2L2, RPS6KA4, SIPA1L3, ATRN, SLC7A6, DPH1, ATP6V1C1, CNFN, ARHGEF7, CDKL5, ATG13, BICDL1, OSBPL8, ZNF367, EEF2K, SKA3, TRIP11, SEC14L4, VSTM5, HCCS, ASXL3, SLC32A1, ANKRD2, CBARP, PDE2A, DMWD, LETMD1, NTN4, DNAJC9, NUMBL, XPNPEP1, CWF19L1, KRT8, BTBD6, TOX4, EFNB3, PEG3, STRN4, USP25, TAOK3, ANKRD52, MAPK6, OPCML, MAP2K1, PPM1E, ZNG1F, LRRC36, UBL3, HDHD2, HAPSTR1, IARS1, TCEAL1, FEZF1, DLGAP2, NETO1, TBC1D30, NMT2, MAP1S, NCS1, RET, GAREM1, PLAA, CTSD, ZNF239, MEIS3, TUBB3, SYNJ1, LRP12, NIPA2, THUMPD1, VPS11, MCPH1, UBE2I, OXR1, ADAMTS5, MAGIX, PIP5K1B, LMNTD2, NIPAL2, PRDM11, NEU3, SMARCA4, INO80C, CACNG4, KCND2, PNMA1, PTRH2, CPLX3, GPHN, DLK1, AMN, ARMH4, KLLN, TMUB2, CBLN1, KLHL34, DNAJC2, RIT2, MTMR4, CLTCL1, TIGAR, GRAMD1B, BTBD18, PNMA6F, RABL6, POU6F1, TRAF3, HSPA5, PRKCG, NSF, FBXO33, ATP2A3, SREBF2, GLG1, LARP4B, SYT7, ME3, PPP1R9B, PTMS, PIP4K2B, AKAP8, ZDHHC13, KLHL1, ZNF649, GRIA3, BSPRY, SULF2, ACR, GALNT17, EIF2S3, SF3B2, SCN4B, VCPKMT, DDX54, NAB2, CCDC188, BLOC1S3, ZNF582, STXBP6, PPRC1, SNX16, BBC3, GPI, AFG2B, ALKBH6, CAPRIN2, NUDT10, GSPT2, GSKIP, BTBD1, PIP5K1C, ULK3, CDC123, MAFG, MARK4, FBXO16, CA7, ZNF426, SCAMP5, FAM117A, DDA1, TTLL1, KCNQ2, ZSWIM3, ADRA1D, PHF20, SFTPA2, ARFIP2, COL2A1, FGF9, DDX25, EXOSC2, ASB8, GAS7, DBH, KPNA3, EFTUD2, CREBL2, C10orf95, PIM2, ADRA2A, PFKP, STK32C, ATP2A2, ZC3HAV1L, DGKE, SIK2, SPOP, TJP3, FGF22, ZBTB25, GLB1L3, TBC1D24, SLC8A3, ARHGAP20, WIPF2, BMP4, B4GAT1, SULT4A1, CCDC3, RNMT, CDIPT, NOG, CHGA, ARIH1, RFPL2, INTS5, AQP3, CABP1, PDXK, PPIP5K1, ATP6V1G1, NOS2, ZSWIM9, DHPS, AURKA, PRPH, MCOLN1, PRMT8, OLFM1, DCLK1, NPM2, LIN7B, C10orf88, SIRPA, CACNA1B, TLE6, EPB41L4B, TPCN2, CD274, GNAZ, GPRASP1, PGK1, ADAMTSL2, VPS53, SYTL2, PGP, ARHGDIG, LAPTM4B, TMEM250, EARS2, UNC79, SIM2, TMLHE, XRRA1, TTC8, PUS7L, CLIP3, ATP6V1B2, SLC39A6, MRM1, PHF24, RTN3, HSPA8, PRSS36, SLC1A6, SLC35C1, RPUSD2, RAI2, GNAO1, RRAD, ZNF839, DENND5B, SPTLC1, MTPN, PNCK, RHEBL1
Column: elife-70779-fig8-data2.xlsx-Raw_enrichment_results-Unnamed_42
Caption: of the adjusted p-value of each term. See also Figure 8—source data 1 and **Figure 8—source data 2**  Enrichment results of the genes in the consensus module (colored ‘turquoise’)

Genes (410): SEPTIN6, CALN1, DCAF12L2, SNAP25, ZNF470, FGF17, ERICH5, CDADC1, FAM163B, DRD2, TJP3, POLR3E, NOP56, CDKL1, MCAT, EEF1A2, ARHGAP35, TTC9, FBXO22, CELF5, AMFR, PITRM1, KBTBD11, ALKBH6, ZNF592, SCARF2, ABCA3, APBA1, ZNF93, ZNF335, RIMBP2, SCN2B, PDHA1, SLC37A1, PWWP2B, ZNF843, VAT1, KCNAB3, COL5A1, ZNF529, KCNS2, ARVCF, EFL1, SMNDC1, MRPS16, PNPLA5, RNF34, NAT16, TRIM3, LASP1, CENPP, PDZD7, SLC35E4, SLC25A32, NSF, SLITRK1, MOAP1, OR13A1, TMSB15A, RASGRP2, NPM2, GFOD2, FAM171A1, CCDC47, ARSG, WNT3, BAIAP3, MAP2K5, SLC35C1, ZNF519, AP1M1, QTGAL, ZNRF1, UNC119B, DUOX2, GNB5, CSTF1, PRPH, NCBP1, SCN3B, RAB3A, RSPO2, DPAGT1, DGKE, DDA1, UNC45A, ULK3, CDH3, TFAM, SLC8A2, FEN1, SPRY3, ZFP92, MAPKAP1, P3H3, SYN3, SLC30A4, DLC1, SLC68A1, SGCG, UBE2G1, AP2A1, PDZD9, ANO1, RAD51, GABPB1, GEMIN4, DYM, AKAP5, MYRFL, ZCCHC18, INVS, JHY, CARMIL2, MAP3K14, UBFD1, PALM, SCML2, ZNF385C, CFAP410, TOR1A, HPS4, AGTPBP1, PDK2, PNPO, SOHLH1, DACT1, FBXW9, MBTPS2, GRB2, CHMP1B, MAST3, GTPBP3, PNMA8C, ELOVL3, VPS26B, GDE1, WDR5, GBA2, SPINT2, RNASEH2B, ALKBH8, LIN7A, ATP6V1H, ZIK1, GRK3, TPBGL, PDZD4, F7, UBE2Z, ZFTA, CADPS2, LYSMD2, NPAS4, ZNF410, VTI1A, TMEM143, TLK2, RAD51AP1, PHLDB3, TMEM117, LMBR1, PRKCG, ATXN7L3, EEF2, SLC35B4, NXPH4, CCDC184, NFE2L1, PTGR3, CHRM2, CDIP1, PRDM15, TAF4B, PSMC1, EIF2S1, CDC50B, GSG1L, MYADML2, SPOP, COL13A1, ELMO1, RIMS2, ANKRD26, SHOC2, ADISSP, TIMM29, CCAR2, ARHGAP32, ACACA, NOVA2, C19orf73, SEC23A, BBS4, ATP1A3, MARCHF9, SEC16A, PFAS, TRAF3, SNN, PGAP6, PRNP, PRAG1, EFNA2, MAPRE2, FGF9, IRGQ, AJM1, SHFL, CDON, RITA1, KIRREL2, HABP4, PHLDA2, RIC3, SPATS2, IARS1, CKAP5, MAP1S, PSMD11, CIPC, REM2, TANGO2, NAPG, CCDC3, AKAP8, LINGO2, HLCS, OTUD5, ME3, ASB8, ZNF618, RRAD, SGSM2, OPTN, LURAP1L, C15orf61, TP53RK, MTMR7, CAMSAP3, NALF2, DNAJB5, TEX29, RGS9, TMEM268, TAFA5, AMDHD1, MORN4, RASSF7, FAM216A, ZFP91, XK, RPP25, GABARAPL1, FIBCD1, IPO4, AFF2, MOCOS, RAB3D, SLC4A8, KLF5, NEU3, INO80C, DPP3, ATP6V0D1, GRAMD1B, EARS2, GRM5, ESYT1, TDP1, ATL1, PRMT7, RASGEF1A, EGLN2, ANAPC7, ACBD4, COASY, RALYL, CALM3, AMN, AMN1, ORAI2, HPS6, PPP2R1A, ARHGEF17, UBAP2, SEZ6L2, ZNF382, PLCXD1, RHBDL3, AP3M2, MICU3, NELL1, JAG2, EPN3, FDXACB1, CS, TEF, AKAP1, PITPNM3, PPM1H, TSPAN9, SERP2, PDCD2L, CKMT1B, GPRASP2, DGKZ, TUBB8, SLC39A6, NUTM2B, NOL6, PTGIS, EXOC3L2, ATP6V0C, LGMN, RPS6KA6, TP53TG3D, HNRNPL, CRABP1, PPP1R12C, CDKN1B, CBX6, PITPNB, RTL1, RRP12, MIS18A, ASB2, RALGAPA1, SULT2B1, MC4R, RAB35, XKR4, PRPS2, TRPC5, SYT13, MATK, HAPSTR1, SUDS3, CSRNP2, GLB1L2, LBHD1, LDAF1, TRIM37, TUBA1B, GVQW3, SYT12, PPP1R16B, FOSB, CRIP2, RELN, CLEC2L, AMER1, PLD6, GRIN2D, DENND5B, DNAJC28, UBE2L5, PDE4C, ZNF772, ZFAT, ING3, CDH22, PANK1, STRN3, NLK, STRN4, TIMM10B, EEF2K, TUBGCP5, HMCN2, FAM117A, XPOT, FAM156A, PGK1, FZD3, TRMT61A, DLGAP4, EML1, KRT18, FOXRED2, LRFN5, CCND2, ARK2C, PANX1, HEATR3, CACNG8, TNFRSF13C, RNF41, SYP, BCL11B, PACS1, SOHLH2, SMG8, ZFPM2, PSTK, FBXO10, HRK, CDKN3, ENO2, MAP2K4, APP, NUDT11, HSD11B2, CAMK1D, FHIP1B, WDR37, MEIS3, PTPN3, SETBP1, TRIM72
Column: elife-70779-fig8-data2.xlsx-Raw_enrichment_results-Unnamed_43
Caption: of the adjusted p-value of each term. See also Figure 8—source data 1 and **Figure 8—source data 2**  Enrichment results of the genes in the consensus module (colored ‘turquoise’)

Genes (414): COL26A1, WNT16, DDX24, PMEPA1, PDPK1, PRSS3, GPN3, PSD, DLG3, HSP90AA1, CAPN5, UBE3C, DBP, CYP2A6, MYO5B, CPAP, WNT3, DLEU7, MED31, TTC9C, ZNF682, COASY, KCTD4, GDPD5, ADNP, TMEFF1, FAM234B, CSTPP1, RTN4R, SPTB, EFTUD2, DAPK1, KIF20B, INO80C, FLCN, TMEM132E, LRP12, GPRIN2, KCTD1, PARP11, CDKL5, IL11, PRR15L, PPP3CB, PBX3, SSBP4, FAM117A, ECPAS, GRK2, PSMC1, CYP27B1, SPRYD3, ESCO1, PPP2R5B, PIK3R2, KRABD5, DIPK1B, LARGE1, KIF12, ELK3, PI4KA, ZNF530, CORO2B, CARS1, MATK, NDRG3, TNFRSF11A, ZSWIM9, LMO1, MN1, OTUB2, NXPH3, SDR16C5, NIPA2, SUMO3, MLX, PPFIA2, PIGQ, RAC3, COL5A1, NOLC1, ARSL, TEDC1, VPS18, PLXDC1, STMN3, ZDHHC2, EPX, DPY19L2, CSMD1, POU6F1, SOX1, TMEM74, PPTC7, AIFM2, CACNG5, R3HDM2, PLBD2, RPGRIP1L, ATF7IP2, TTLL12, CRYM, SULT2B1, RPUSD4, DUT, YPEL2, TMEM8B, NONO, ZFP90, CATSPERG, C17orf75, DEDD2, BBC3, TSPYL2, REX1BD, CHRNA3, STIM1, UBFD1, HTR2C, EEF2K, ELMOD1, TNPO2, TTC12, ASS1, FDX2, ACTR1A, DYRK1A, HCN4, KCNH3, PPFIA3, GNS, KCNT1, CCDC120, SPIDR, CES3, BAG5, PTCHD1, DNASE1L1, TANGO6, MAPK8IP3, ORC5, AMN1, CCDC86, PRDM10, HSFX1, PUS1, SPINDOC, ZFP1, PFKP, MAP7D2, ASPHD2, ATL1, MPPE1, DCUN1D2, FGF17, PTER, TFF3, INTS5, DNAJA1, REXO5, ADRA2A, ALG12, DGKH, PRKCB, MTHFD1, C8orf48, UCHL3, RABGGTA, SPPL3, ALG11, ALKBH4, MASTL, ANKRD2, CLIP3, GPRASP3, GTPBP3, FAM222B, NBR1, PNMA8B, TXNDC11, SRRM4, EPDR1, CCNF, CENPP, RINL, RHOXF1, ZNF169, SESN3, GNB3, FKRP, MYO5A, PARD6A, ACE, PDGFRL, FANCM, DMTN, HEXIM1, PHYHIPL, TYW1B, RNF41, B3GAT1, CACNB1, UBAP1, FBXW8, HSPH1, SSTR2, OSBP2, KHDRBS3, U2AF1, NIN, MAP3K9, ANKRD52, VCP, FHOD3, TOMM5, AKAIN1, MAGED4B, HDX, JKAMP, HSPA8, ZW10, VSTM5, PELI3, SPC24, HSPA14, DEGS2, CACNA1F, HDHD2, OLFM1, DUSP5, CHST15, CDH22, SMARCA1, RPRML, KDM7A, VPS35, GALR1, HS3ST2, MESP1, CCKBR, SYNGR4, SAMD14, CNOT4, PPP1R3E, TMEM59L, CA13, SLITRK5, WIZ, OGFOD1, FAM168A, SLC23A2, SYNE4, GCH1, PEAK1, THYN1, PNPLA3, KCTD13, CPEB1, PTGIS, SBK1, KLC2, AP4S1, ZMYND11, MISP, CKMT1A, MANSC1, AMN, NRGN, MBOAT7, TRUB1, ZDHHC24, KDM2B, CCDC184, GLOD4, DEAF1, SLC39A6, RIMS2, PTPRA, AMBRA1, ABCG4, PTGES3, RBP5, CRY2, ICAM5, PROSER3, ZNG1E, SPNS2, ASTN2, POP1, CBX7, RIT2, RNF157, TMEM63C, SLC30A4, TMEM25, FBXW5, CHGA, ATP6V0D1, PLPP7, RADX, AKR1E2, PTPRR, FBXO33, BTBD6, ZNF285, TMEM97, FAM161B, ARK2N, PTPRT, SLC35C1, DACT3, TANGO2, SEPTIN3, ZNF829, NANS, ECSIT, GDPD1, CTCF, SFXN3, KAT7, EXTL3, GCHFR, MAMDC2, CALM1, BICD1, IFNAR1, POLR3F, LRRC20, LEO1, HS3ST3B1, GRM8, EDC4, SLC8A2, BIN3, NDUFA9, PNCK, INPP5A, KREMEN1, SNAP29, OPTN, ATF5, ZNF711, GART, PRPH, ZNF215, ARFIP2, TMOD1, ZNF239, UBE2Z, SMARCA4, CDR2, MNT, SLC35E1, TMEM266, CYP46A1, LYSMD2, NUTM2E, KANSL2, TADA2A, MTMR4, XKR4, SLC5A2, USP20, CHMP1B, ZNF235, ZNF610, BRD3OS, ZDHHC21, MAGEL2, SCN8A, HES7, KRTAP5-7, ZFR2, PPP5C, PRC1, DBNDD1, PI4K2A, GRM5, KCNB1, CACNA1G, SIRT4, MGRN1, NDEL1, LBHD2, ZNF575, MFHAS1, ZBTB7A, CACNG8, ZC4H2, GCAT, BRMS1L, CDC25B, ANO5, SYTL5, TMEM229B, RSPO2, NELL2, CRHR1, KLF16, SCN3B, USP5, FERRY3, CSDC2, DGKI, PSMD12, RTN2, SNAPC2, ZNF382, MAP4K2, TRAPPC2, YWHAZ, KLHL35, SMIM17, ADAMTS5
Column: elife-70779-fig8-data2.xlsx-Raw_enrichment_results-Unnamed_44
Caption: of the adjusted p-value of each term. See also Figure 8—source data 1 and **Figure 8—source data 2**  Enrichment results of the genes in the consensus module (colored ‘turquoise’)

Genes (416): OPA3, DOC2B, TRIM69, FAM117A, PGAP3, FLYWCH1, MBOAT7, AP3B2, ATP23, ACSL4, ARSF, WDHD1, FAM156A, RAB3D, TMEM74, RASGRF1, CCIN, SLC22A17, ANKRD54, CDCA5, POLR3E, DLK1, TRPC6, PPP4R4, FOXJ2, GALNT9, LPL, SPOCK2, C1QL3, SOHLH1, ERCC6L2, MAN1B1, PANX1, SDR16C5, ARL2BP, EDC4, FTO, NIP7, LHFPL3, ZFYVE27, UNC119B, FGF8, FAABTP, TTC39B, LBHD2, RMC1, DIP2C, CD6, CHAMP1, CCDC6, BICD1, TSPOAP1, SETBP1, UBOX5, FARSA, LRP12, CALM3, RAB3A, SPOP, KPNA2, ZFR2, AQP7, VPS37A, PLPPR3, TUBGCP5, SLC38A1, CALM1, CORO2A, CAMSAP1, HS3ST4, HSPA14, MTPN, NDN, TRIM66, NIPAL2, YPEL2, DYM, NCBP1, LBHD1, MOV10L1, SLC39A6, RAB6A, SYNGR1, LRWD1, ZNF154, OLFM1, CD99L2, RPS6KA5, ZNF626, TESC, VPS33B, MYBBP1A, CLMP, CHAC1, BCL7A, SVIP, UBE2L3, DNAAF2, F7, GGN, CS, WWP1, HS3ST2, FAM135B, CDK20, ARF3, MAPK6, PTGIS, FBXO27, DMTN, AKR1C1, SNN, MED26, RTL6, AFG3L2, GPR107, SGCZ, PANK2, ADAM12, CACNG4, PGRMC1, RNF6, PPM1E, RBBP9, FAM216A, PRIM1, THY1, HTR7, RBP5, ARHGAP35, ZNF484, DSN1, B3GALT5, BCAS4, SEC23A, SLC4A8, ZNF267, C11orf71, ANXA11, EIF5, RIC3, DNAJC5, BORCS5, CDH3, CACNB3, RCOR2, C17orf100, ZNF69, LMO7, KLF9, FMNL1, TMOD2, TTC19, ZFPM2, GDI1, ATP8A2, NGB, OCRL, LCN15, ZCCHC18, ELL, ARCN1, PRSS55, TUBGCP2, PRPF40B, CES4A, SRP54, PCDH19, GRIK1, GLYR1, LINGO1, TIMM10B, RAD51AP1, DYRK1A, SORD, CUX2, TBC1D30, XRCC1, FHIP1B, UGCG, TEDC2, MAP6, RBM20, PITPNB, ELOVL3, CLIP3, PDHA1, PDK2, PRDM12, DUSP4, SPRING1, SLC35E1, SCARF2, FLOT2, L3MBTL1, POMT1, SUGT1, SRPRA, KIAA1549, MPP2, COQ6, NUDCD1, INHBE, ZC3H12B, PTPN20, CRY2, EIF1AX, NEXMIF, FAM3C, TOM1, RNF128, CSNK1G2, PPP2R5B, ZBTB25, ANKRD52, GDPD5, SLC37A3, KCNG2, ZC3H7A, DUSP14, UNC13B, MCM4, COG1, VAT1L, EDN3, ZNF526, RRP7A, ERICH6B, LRFN3, ZNF534, APLP2, MOAP1, FDX2, ARPP19, ARG2, PITRM1, ORC6, MAP1S, ARID3C, FAHD1, ZNF416, DCAF4, ATP6AP2, TMEM223, TRIM74, AKAP11, DCAF10, UBE2R2, ZNF711, DRD2, BBC3, COL27A1, CRTC1, IDH3A, NIN, CELF1, STOML1, MAPK8IP1, VPS18, MYH10, RRP1B, KCNH6, STRN4, IQSEC3, EGR3, TIGAR, MRM3, NIPA2, ANKRD13D, CNIH2, CA11, CACNB1, CAMKK2, WDR5, KRTAP5-8, EPS8L2, CTSF, NUDT18, SCAF1, XPOT, CARM1, DDX28, CDS2, ZNF567, SULT1A2, MPPED1, ATRNL1, DPP3, KPTN, ZNF658, ARK2C, RAB18, ELAVL3, USP27X, RASL10A, GALNT8, SLC6A15, FRY, TSPAN7, DNAJC25, SLC12A1, SND1, ZNF180, CHP1, FANCF, ZSWIM9, SULF2, MCPH1, PKNOX2, SIX4, PLPPR1, ABHD12B, PSMD11, RALGPS1, CARMIL2, CDH2, XYLT2, RNASEH2B, DNAJC28, ARK2N, DNM1L, RPRML, GRIN2D, NMRK2, RDH13, CAMK2G, GPRIN2, BPNT2, NAALAD2, ATP1A3, HS6ST3, VAMP2, PPP1R13B, ZNF317, ATP6AP1, EARS2, NRGN, CNNM2, SPATS2, FBXL15, PAK1, MBD1, ADNP, KCNC3, DNAJB6, SLC17A7, IGFBP6, SNAP29, MAPK3, KIRREL2, PRR14L, GPX2, APBB1, MLX, EML1, VTI1A, ZCCHC2, SREBF2, ZNF134, ACAD8, CDK17, ITGA3, SSBP4, ZNF830, CYGB, CSNK1D, RUSF1, ATG13, PDE4C, TUBG1, DPF1, AP1S2, LMTK3, CREB3L3, CA4, NHSL2, RHBDL1, ZNF512B, MORN4, GRIA3, SARM1, ZNF706, SLC35F2, GALK2, UBE2S, PEAK1, KCNG1, LRRC20, GRIN2B, USP5, MAGIX, LDAF1, NYNRIN, ADARB1, EEF2, SLC37A1, CRIP2, FIGNL2, TRIM32, ZNF839, PHOSPHO1, MESP2, PTPRM, DCTN5, ORAI2, KPNB1, CA10, RTN4R, RAP1GAP2, AMPH, NMT2, MAGED2, NMT1, RAI1, CIT, MN1
Column: elife-70779-fig8-data2.xlsx-Raw_enrichment_results-Unnamed_45
Caption: of the adjusted p-value of each term. See also Figure 8—source data 1 and **Figure 8—source data 2**  Enrichment results of the genes in the consensus module (colored ‘turquoise’)

Genes (409): LINGO1, FBXL16, ICAM5, ADAMTS8, HNRNPL, CENPV, GALT, PKP2, MAPK1, GDPD1, CNKSR2, SNRPN, ALKBH4, GART, SPMIP5, CHAMP1, STT3A, ZIK1, SULT1A1, SERP2, KCNJ6, GAS7, HACD1, NUP50, FAM171A1, GDAP1L1, EPS8L1, LSM12, FAIM2, NR4A1, HOMER3, RTF1, ATP9A, NANS, EPN3, LRFN3, NAB2, BRINP1, FAM110B, TMEM59L, NXPH3, LRRC4, SKA1, RAB37, MKRN1, CHORDC1, PARD6A, CEP126, YBX2, CCDC87, CASK, MAGEL2, KREMEN1, KLHDC2, RTL5, EIF2S1, GRIN2D, MTMR9, UBAP2, SSTR1, DNM1L, DGKZ, LIN52, TRHDE, AQP11, GPR173, AKR1C2, ACTR5, ARK2N, AKR1E2, GABBR2, CALY, NCALD, OSGIN2, EIF3L, LRFN1, NPM3, SNTG1, TRIM3, TRMT61A, CREBL2, INTS6, AMIGO2, ZNF653, SH3KBP1, MIEF1, SLC38A6, CSMD3, FLRT2, FERRY3, NBEA, ZNG1C, ACSL4, TOM1L2, PTRH2, PDXK, GRIK5, PRMT1, GLCE, TRMT6, EIF5, ZNF529, NECAB2, NRIP3, TBC1D8B, NOL6, CDH7, HABP4, SPTB, PENK, EXOSC2, ABR, ZNF689, ZDHHC15, MCU, ZDHHC24, APAF1, TRUB1, PTPRN2, ALDH1B1, KCNG1, FASTKD5, CKAP5, GRIK4, TBC1D3L, UNC79, TDRD9, ULK3, ZNF365, ARSG, DDX10, VPS41, CCDC62, KPNB1, RIOX1, ATP6V1G1, MAP3K14, ZFAND5, SMG8, GDPGP1, DHPS, ZC3HAV1L, DCTN5, ESRP2, METTL15, VWCE, PNMA3, RASGRF1, SVIP, PTGIS, SORD, FOXRED1, CALR, WNK2, SPPL3, GATD1, LIN7B, SLITRK1, BBIP1, SYT15, MYG1, NIP7, NMT2, POLE, TUNAR, PDK2, EXOSC6, GARNL3, TRIM9, NAPA, KCNA1, DTWD1, INSL3, WASF3, SMARCA1, GNAO1, NUDT18, TEDC1, PRAG1, ZNF512B, QPCTL, ARHGEF17, CUX2, ABHD12B, ACBD4, WIPF2, STRN4, ZNF628, BCAS3, SLC37A4, NUDT4, TXNDC11, SNAPC3, RUSC2, MPND, GARIN5A, RAD51D, B4GALT6, GSPT1, GNB5, TM6SF1, MED16, RSPO2, MAPK8IP1, FAM117A, P2RX6, HDHD2, SRPK2, TBC1D30, YARS2, REX1BD, USP5, FEZF1, ATP6V0C, GRAMD1B, TNFRSF13C, NCS1, ANKRD29, NOVA1, GSG1L, TMEM38A, KIF11, SYAP1, ALOX15, TOM1L1, DNAJA4, PPP1CA, SYP, TCEA2, LIPG, DBP, PAK3, MICU3, KCNH3, CS, TMEM250, GDI1, INSYN2A, NDN, KCNT1, UTP14A, PANX2, NOS1, GNG10, TP53TG3D, HDIP1, RALBP1, SYBU, ALKBH6, ARMH4, SETX, GNG2, PDE4A, ZNF671, HSP90AA1, ASIC2, GNE, LSM14B, DUOX2, IRGQ, HS3ST2, ARF3, OTUB1, PPME1, BBC3, RNF113A, WIF1, MYADM, SAMD14, CLCN5, CHM, GSR, ERCC6, SV2B, DHRS2, BCL7B, MYH10, CEP76, P2RX5, ATP6V1B2, TUBG2, SOHLH1, GLB1L3, ZNF66, ARK2C, SIAH3, DEPDC5, PACSIN2, UBL4A, B4GALT5, RNF24, SPINT2, UBFD1, RNFT2, CX3CL1, ZNF154, LENG9, RASA4B, DUT, CDK8, C2CD4C, KREMEN2, SUGP2, BSCL2, PVR, RHEBL1, DGAT2, ACVR1B, CNMD, NAA20, MOCOS, DTX1, COL5A1, FOXK2, BEX5, NOVA2, PRDM15, METTL22, ZBTB7A, UBQLN2, PDCD11, TRAPPC6B, SIPA1L3, FIGNL2, USP31, LMO1, SPOCK2, SLC16A7, DEGS2, ELAVL3, AP1B1, GSK3A, PKNOX2, GLS2, SULT4A1, FOXJ2, UNC119, FKRP, GOLGA7B, AP3M1, KLHL33, PI4KA, STAC2, BICDL1, VPS51, MXRA7, CCDC88C, RHOBTB2, AVPI1, BAAT, MAPK6, TUB, GIT1, B4GAT1, GBF1, ITGA3, CDHR1, SLC9A5, PKNOX1, SPIN1, YIPF2, KBTBD4, PRKCB, NALF2, SUSD1, VPS53, AZIN1, KCNK9, LARP4B, GRIN1, C10orf95, C11orf71, SPHK2, TOMM40, MTMR7, ZFPM2, PTPRO, NECAP1, RAP2A, ARNT2, ENO2, NMRK2, GH1, CHRM2, ATP6AP2, WAC, KDM2B, RASD2, MIS18A, SYNGR3, ERC1, PCBP3, GPR83, SLC8A2, TBKBP1, TRAF3, KIF5A, CCKBR, PHYHIP, ACTN1, WDR74, SHROOM2, SCAF1, BECN1, CADM1, MYZAP, AP3D1, CCDC183, KCNS2
Column: elife-70779-fig8-data2.xlsx-Raw_enrichment_results-Unnamed_46
Caption: of the adjusted p-value of each term. See also Figure 8—source data 1 and **Figure 8—source data 2**  Enrichment results of the genes in the consensus module (colored ‘turquoise’)

Genes (415): PHF24, TMEM74, CHGA, TIMM50, JSRP1, ATP6V1C1, CCDC7, BCL2L10, FBXW8, SAMD14, EARS2, PCDH19, PNPLA5, C11orf87, NETO2, CFAP61, TDP1, RAD51AP1, STXBP1, SCN3B, USP7, EGR2, PLEKHA5, MAB21L1, TMEM268, IPO5, RIC8A, TRPC5, ZNF592, RAB35, PGAM5, BPNT2, FBXL20, TAFA2, EIF3C, YWHAZ, NECAB1, FITM2, CFAP119, JKAMP, HYLS1, STRN3, PKMYT1, PHYHIP, DOK5, POLR1E, UBAP1, DCX, LRRC4B, PTGES3, CHP2, ZNF530, CADPS2, ARG2, CACNA1G, PABPC1L2B, ASPG, ZXDB, THAP11, ST8SIA5, CCDC157, KCNA4, SLC2A13, MSL3, DDX54, ESYT1, KIF23, CSTPP1, BABAM1, RASL10A, SBK1, NAPA, KCNIP2, YPEL2, SPOP, PIP4K2C, VPS11, SPHK2, RPAP1, FBXO27, SYNJ1, SC5D, KCNT1, GEMIN4, RSPO2, TMEM106C, TXNDC16, SHC2, AMBRA1, N4BP1, M6PR, TLK2, KCNN1, RAB15, TESK1, CKS2, GABRB3, ZC3H7A, CORO2A, GNG13, LTK, GATD3, RGS9, CARMIL3, TSPYL2, CLEC2L, RNF208, B3GALT5, FIBCD1, SLC30A4, HSDL1, CAMSAP1, UNC45A, COG1, STT3A, DYM, DPF1, SLC25A14, ZNF675, G6PC3, SHISA9, TBC1D10C, NCAPG2, ARHGAP44, UBXN8, NEDD4L, SENP8, PARP2, CRABP1, WDR37, CDC50B, LRWD1, PTPRE, UGCG, PRRT4, LRRN4, GGN, PCDH8, FAM120A, LZTS3, TMEM59L, C19orf73, PGAP4, CALM3, SYNDIG1L, ARL17A, OGDHL, AP2A1, ATRNL1, UTP14A, PCNT, MINK1, DGKI, ALDOC, MEX3B, PIP4P1, ZDHHC2, CRK, SLC6A4, VPS35, SLC27A2, TTLL1, BAG5, RAB40B, GAS7, NR4A1, B4GALT5, GPRASP2, PDZD8, ST3GAL2, ERICH6B, OLFM1, PXDNL, UBAP2, FBXW2, THOC5, MYO5A, CDKN1B, SP6, LRRC36, GPR137C, SEPTIN3, FAM180B, FHOD3, MAGEE2, HECTD4, FADS6, HEXIM1, ZNF587B, GSKIP, MCU, CNKSR2, WARS1, AJM1, WIF1, CATSPERG, STIP1, TIRAP, FAM171A1, BIRC2, USP27X, SUGP2, MAGED1, AZIN1, DNAJA4, FSD1, TMOD1, DUOX2, KCNMB4, PRMT1, LZTS1, DCTN5, EDC4, DNAL4, ANKS1B, GRIN2D, ZNF569, DKC1, KCNC2, GLB1L2, DNAJC9, CRTC1, SLC9A7, PDPK1, PIWIL4, ABCB9, SNURF, TRAF3, IPO7, PGM2L1, SEC16A, ARMC6, GPR179, CNTNAP1, SH3GL2, PNMA6A, U2AF1, PPP1R12C, YWHAH, PTER, LMO1, STX1A, ZNF382, CIC, RAD21, KSR2, VSTM5, MIP, FAM219B, FBXL14, PDK2, SLC68A1, STX17, PPP1R9B, ZFYVE27, MBOAT7, HMCN2, COPS2, SS18L1, TTC9C, SAMD10, NEIL2, TMX3, SLC37A1, ATP2A3, NEURL4, PPP1R37, POU6F2, METTL15, TOMM40, FNDC3A, ARFIP2, ZGLP1, ST8SIA2, PKP2, IGFBPL1, TRIP11, LOC102724594, APBB1, USP31, NLRP2, PIWIL2, GVQW3, SEC23A, NHSL2, EXOC6, COX11, MEIS3, ITPKA, SLITRK5, RBP5, AMFR, INIP, CSTF1, SPTBN2, MYO5B, SPRYD3, CDS2, C12orf43, MRTFA, KCNA5, TRIM66, PTPN20, SLC25A22, SLC7A4, TMED3, HAP1, ZNF215, ECSIT, VCPKMT, NXPH4, RORA, PTGES3L, CALHM1, PPP1R16B, UPK3BL1, PRPF40B, PPM1F, CACNG3, RAB6A, CAPN1, TIMM29, ADCK2, CIAPIN1, SLC2A14, ZNF671, MINDY3, PRPH, ZNF574, OCEL1, NLE1, FBXO33, WNT11, XYLT2, ZSWIM9, AMN, TTC39C, GNG2, UBXN6, CHRM1, PKD1, PPP4R4, DBP, CCDC106, GPR12, ZNHIT2, PIP5K1B, KRT86, VRK1, RAD23A, ZNF223, WNT10B, GALNT16, CA4, CACNB2, BCAS4, CRTAC1, FBXW9, PUS7, AARS1, UBXN2B, SEH1L, DMWD, C9orf40, OPCML, CHMP7, SNAP29, XIAP, DGKZ, ACSL4, GAREM1, PDGFRL, ADAMTS13, CSMD3, TMEM272, ZNF503, CCSER2, PPP6R2, CA11, SIM2, CALML3, MRPL10, DDX25, TMEM132E, R3HDM4, YARS2, RBBP7, AMDHD1, RHOF, SIRAL2, MFSD11, KLHL34, TDRD9, CREB3L3, VAPA, SHOC2, RBFOX2, WASF3, ASIC1, TUBGCP5, HDHD2, ZNF541, PLA2G15, TRAPPC9, UBE2L3, KCTD14, SLC29A2, MFHAS1, LRRC10B, CCDC144A, ZBTB7A, ZPR1, ACOT4, KLHL26, GID4
Column: elife-70779-fig8-data2.xlsx-Raw_enrichment_results-Unnamed_47
Caption: of the adjusted p-value of each term. See also Figure 8—source data 1 and **Figure 8—source data 2**  Enrichment results of the genes in the consensus module (colored ‘turquoise’)

Paper: PMC9005191 (part 5 of 167)
